Source: Rummagene, which extracts columns of genes from supplementary tables. Genes are given as human symbols even where the study used another organism, and not in the table's order.

Genes (19): BBS9, C12orf57, C2, C3, C4A, C5, C6, C7, C9, CD82, CKLF, MIEN1, NUCLEOLIN, PLAC8, POLR3F, POLR3G, POLR3H, SUPT20H, TBL1XR1
Column: fnana-14-614929.nxml--Criterion
Caption: slide was assessed by matching 36 anatomical and histological landmarks (criteria are listed in **Table 1**)  Demonstrates the 36 macro- and microscopic verification criteria regarding all 14 slabs for evaluation of neuroanatomical accuracyC1C2C3C4C5C6C7C8C9C10C11C12C13C14C15C16C17C18C19C20C21C22C23C24C25C26C27C28C29C30C31C32C33C34C35C36

Paper: PMC7775367
